Paper: PMC12615654 (part 1 of 2)
Source: Rummagene, which extracts columns of genes from supplementary tables. Genes are given as human symbols even where the study used another organism, and not in the table's order.

Column: 41598_2025_23449_MOESM4_ESM.xlsx-normal-Unnamed_5
Genes (2415): A1BG, A2ML1, AACS, AADAT, AAMDC, ABCA8, ABCB6, ABCD1, ABCD2, ABCD3, ABCE1, ABCF1, ABCF3, ABHD5, ABI1, ABI2, ABI3, ABI3BP, ACAA1, ACACA, ACACB, ACAD8, ACAD9, ACADL, ACADM, ACADS, ACAP2, ACAT1, ACBD3, ACE, ACE2, ACLY, ACOT1, ACOT7, ACOT9, ACOX1, ACOX3, ACSF2, ACSF3, ACSL1, ACSL3, ACSM1, ACSM3, ACSS2, ACSS3, ACTA1, ACTB, ACTC1, ACTG1, ACTN1, ACTN4, ACY1, ADA2, ADAR, ADD1, ADD2, ADH1B, ADH5, ADH7, ADIRF, ADK, ADPGK, ADPRH, ADPRS, ADRM1, AEBP1, AFAP1, AFMID, AGAP3, AGFG1, AGK, AGL, AGO1, AGO2, AGO3, AGPS, AGR2, AGR3, AGRN, AGTRAP, AHCTF1, AHCY, AHSA1, AHSG, AIDA, AIF1, AIF1L, AIFM1, AIMP1, AIMP2, AIP, AKAP1, AKAP8, AKT1, AKT2, AKTIP, ALCAM, ALDH18A1, ALDH2, ALDH5A1, ALDOA, ALDOC, ALG1, ALG2, ALG5, ALYREF, AMACR, AMBP, AMD1, AMER3, AMPD2, ANK1, ANK2, ANK3, ANO10, ANO6, ANXA1, ANXA11, ANXA2, ANXA3, ANXA4, ANXA5, ANXA6, ANXA7, ANXA9, AOC3, AP1B1, AP1G1, AP1G2, AP1M1, AP1M2, AP1S1, AP1S2, AP2A1, AP2A2, AP2B1, AP2M1, AP2S1, AP3B1, AP3D1, AP3M1, AP3S1, APEH, APEX1, API5, APLP2, APMAP, APOA1, APOA2, APOA4, APOB, APOBEC3H, APOC1, APOC2, APOC3, APOD, APOE, APOF, APOH, APOL1, APOL2, APOM, APOO, AQP1, AQR, ARAF, ARAP1, ARCN1, ARF3, ARF4, ARF5, ARF6, ARFGEF1, ARFGEF2, ARHGAP45, ARIH2, ARL1, ARL2, ARL3, ARL6IP5, ARL8A, ARL8B, ARMC1, ARPC2, ARPC3, ARPC4, ARPC5, ARPIN, ARRB1, ARSA, ASAH1, ASF1A, ASPG, ASPH, ASPN, ATG3, ATG4B, ATG5, ATG7, ATOX1, ATP5ME, ATP5MG, ATP5PD, ATP5PF, ATP5PO, ATP6AP2, ATP6V0A1, ATP6V1D, ATP6V1F, ATP9A, ATR, ATRN, ATXN10, AUP1, AZGP1, B3GALT4, BACC1, BAG2, BAG3, BAG5, BAG6, BANF1, BASP1, BAX, BAZ1A, BCAM, BCAP31, BCAS2, BCAT1, BCAT2, BCCIP, BCL2, BDH1, BDH2, BET1L, BID, BIN1, BIN2, BIN3, BLMH, BLOC1S1, BLVRB, BMP2K, BMS1, BOLA2, BPHL, BPNT1, BPNT2, BRAT1, BRCC3, BRK1, BROX, BST1, BST2, BTD, BTF3, BTK, BUB3, BUD31, BZW1, BZW2, C12orf57, C1QA, C1QB, C1QBP, C1QC, C1R, C1RL, C1S, C2, C2CD2, C4BPA, C6orf58, CAB39, CADM1, CADM4, CALB2, CALD1, CALM3, CALR, CALU, CAMP, CAND1, CANT1, CAP1, CAP2, CAPG, CAPZB, CARF, CARM1, CARTPT, CASP1, CASP3, CAV1, CAV2, CBR1, CBR3, CBR4, CBX3, CCAR1, CCAR2, CCDC6, CCL21, CCL28, CCN5, CCN6, CCS, CCT6A, CD109, CD14, CD209, CD248, CD276, CD34, CD36, CD44, CD47, CD55, CD59, CD5L, CD63, CD68, CD81, CD82, CD8A, CD9, CD99, CDC37, CDC42, CDC42BPB, CDC42BPG, CDC42EP1, CDC42EP4, CDC5L, CDC73, CDH11, CDIPT, CDK2, CDK4, CDK5, CDS2, CDSN, CDV3, CEL, CELF1, CELF2, CENPU, CENPV, CEP43, CEPT1, CERS2, CETN2, CFB, CFHR1, CFHR2, CFHR5, CHD4, CHDH, CHERP, CHID1, CHKB, CHMP3, CHMP6, CHP1, CHTOP, CIAO1, CIAO2B, CIB1, CILP, CIRBP, CISD1, CISD2, CKAP4, CKAP5, CLIC1, CLIC2, CLIC3, CLIC4, CLIC6, CLINT1, CLIP2, CLK2, CLMN, CLPP, CLSTN1, CLU, CLYBL, CMA1, CMBL, CMC1, CMC2, CMC4, CMPK2, CNBP, CNDP2, CNFN, CNIH1, CNIH4, CNN1, CNN2, CNN3, CNOT1, CNOT2, CNOT9, CNP, CNPY2, CNPY4, COA3, COA6, COASY, COG1, COG3, COG4, COG5, COG6, COG8, COMP, COMT, COPA, COPB1, COPB2, COPE, COPG1, COPG2, COPS4, COPS5, COPS6, COPS7A, COPS7B, COPS8, COPZ1, COPZ2, COQ3, COQ5, COQ6, COQ8A, COQ9, CORO7, COTL1, COX5A, COX5B, COX6C, COXFA4L3, CPN2, CPNE1, CPNE2, CPNE3, CPSF1, CPSF2, CPSF3, CPSF4, CPSF6, CPSF7, CPT1A, CPT1C, CPT2, CPVL, CPXM1, CREB1, CREG1, CRIP1, CRIP2, CRK, CRKL, CROCC, CRP, CRTAP, CRTC3, CRYAB, CRYL1, CRYM, CSAD, CSDE1, CSE1L, CSF1R, CSK, CSN2, CSN3, CSNK2B, CSPG4, CSRP1, CSRP2, CSTF1, CSTF2, CSTF3, CTBP1, CTBP2, CTCF, CTSA, CTSG, CTSV, CUL1, CUL2, CUL3, CUL4B, CUL5, CUTA, CXCL12, CYB5A, CYB5B, CYCS, CYGB, CYP21A2, CYRIA, CYRIB, CZIB, DAB2, DAD1, DAG1, DBNL, DCAF7, DCAKD, DCD, DCLK1, DCN, DCP1A, DCPH1, DCPS, DCTD, DCTN1, DCTN2, DCTN3, DCTN4, DCTN5, DCTN6, DCUN1D1, DCX, DCXR, DDAH1, DDAH2, DDB1, DDI2, DDOST, DDR2, DDX1, DDX17, DDX18, DDX21, DDX23, DDX3X, DDX42, DDX46, DDX5, DDX50, DDX6, DDX60, DECR1, DECR2, DEK, DERA, DERL1, DERL2, DERL3, DFFA, DHCR7, DHRS1, DHRS2, DHRS4, DHRS7, DHRS9, DHX15, DHX30, DHX38, DHX57, DHX9, DIP2B, DIS3, DKC1, DLD, DLG2, DMAC2L, DMBT1, DMD, DNAH9, DNAJC19, DNM1L, DNM2, DNPEP, DNPH1, DOCK1, DOCK2, DOCK7, DOK3, DPCD, DPM1, DPP3, DPP4, DPP7, DPY30, DPYD, DR1, DRG1, DRG2, DSC1, DSC2, DSC3, DSG1, DSG2, DTD1, DTX3L, DUS3L, DUT, DYSF, EBF1, ECE1, ECH1, ECI1, ECI2, ECM1, ECM2, ECPAS, EDC4, EDF1, EEA1, EEF1A1, EEF1B2, EEF1D, EEF1G, EEF2, EFEMP1, EFEMP2, EFHD1, EFHD2, EFL1, EGFL7, EGFR, EHD1, EHD2, EHD3, EHD4, EHMT2, EI24, EIF1, EIF1B, EIF2A, EIF3A, EIF3B, EIF3C, EIF3D, EIF3E, EIF3F, EIF3G, EIF3H, EIF3I, EIF3J, EIF3K, EIF3L, EIF3M, EIPR1, ELAVL1, ELMO1, ELN, ELOB, ELOC, ELP3, EMC1, EMC10, EMC2, EMC3, EMC4, EMC7, EMC8, EMD, EMG1, ENAH, ENPP1, ENPP2, ENPP3, ENPP6, ENSA, ENY2, EPB41, EPB42, EPCAM, EPDR1, EPN1, EPPK1, EPS15, EPS8, ERAP1, ERAP2, ERBB2, ERBIN, ERH, ERI3, ERMAP, ERMP1, ERO1A, ERP29, ERP44, ERVMER34-1, ESAM, ESR1, ESRP1, ESYT1, ESYT2, ETFA, ETFB, ETHE1, EVA1B, EWSR1, EXOC2, EXOC4, EXOC5, EXOC8, F11R, F13A1, F13B, FAAH, FABP4, FABP5, FABP7, FABP9, FADD, FADS2, FAF1, FAF2, FAHD1, FAM3B, FAM3C, FARP1, FAS, FBLL1, FBLN1, FBLN2, FBLN5, FBLN7, FBN1, FBN2, FBXL8, FBXO2, FBXO22, FBXO7, FCGBP, FCGR1A, FCHO2, FCN2, FCN3, FCSK, FDPS, FDX1, FEN1, FERMT3, FGF1, FGF2, FGL2, FHIT, FHL1, FHL3, FHOD1, FIBP, FIS1, FKBP2, FKBP3, FKBP4, FKBP5, FKBP7, FKBP8, FKBP9, FLII, FLNA, FLNB, FLNC, FLOT1, FLOT2, FMNL1, FMO1, FMO5, FMOD, FMR1, FN1, FN3K, FNDC1, FNTA, FOLR2, FRMD8, FSCN1, FTO, FUBP1, FUBP3, FUS, FUT6, FXR1, FXR2, FYCO1, FYN, FYTTD1, G3BP1, G3BP2, G6PD, GAA, GABPA, GAK, GALC, GALE, GALK1, GALK2, GALM, GALNS, GALT, GAMT, GAN, GANAB, GAR1, GAS6, GATM, GBF1, GBP1, GBP2, GCDH, GCHFR, GCN1, GCSH, GDF10, GDPD3, GET3, GET4, GFAP, GFM1, GFPT1, GFRA1, GGACT, GGCT, GGH, GGT1, GGT5, GHDC, GID8, GIPC1, GIPC2, GIT1, GIT2, GLIPR2, GLMN, GLMP, GLOD4, GLRX3, GLRX5, GLTP, GLYR1, GMDS, GMFB, GMFG, GMPPA, GMPPB, GMPR2, GNA11, GNA13, GNAI1, GNAI2, GNAI3, GNAO1, GNAQ, GNB1, GNE, GNL1, GNMT, GNPNAT1, GNS, GOLM1, GOLM2, GON7, GOSR1, GOSR2, GP1BA, GP1BB, GP2, GP9, GPAA1, GPAM, GPC1, GPC3, GPC4, GPC6, GPD1L, GPD2, GPKOW, GPN1, GPNMB, GPRC5A, GPX1, GPX3, GPX4, GPX7, GRB2, GREM1, GRHPR, GRIK4, GRK6, GRN, GRWD1, GSDMA, GSDMD, GSDME, GSK3A, GSPT2, GSTK1, GSTM1, GSTM2, GSTM3, GSTM4, GSTM5, GSTO1, GSTP1, GSTT1, GSTT2, GSTZ1, GSX1, GTF2I, GYS1, H1-0, H1-10, H2AC25, H2AX, H2AZ2, HACD3, HACL2, HADHA, HADHB, HAGH, HARS1, HAT1, HAX1, HBB, HBD, HBG1, HBG2, HCFC1, HCLS1, HDAC1, HDAC2, HDDC2, HDDC3, HDGF, HDHD2, HDHD3, HDHD5, HEBP1, HEBP2, HERC4, HEXA, HEXB, HFE, HGD, HGH1, HGS, HIBCH, HID1, HIGD2A, HINT1, HINT2, HINT3, HIP1R, HK1, HK2, HLA-A, HLA-B, HLA-C, HLA-DMA, HLA-DPA1, HLA-DPB1, HLA-DRB3, HLA-DRB4, HLA-DRB5, HLA-F, HM13, HMCN1, HMCN2, HMGA1, HMGB1, HMGB2, HMGB3, HMGCL, HMGN2, HMGN4, HMOX1, HMOX2, HNMT, HNRNPC, HNRNPD, HNRNPF, HNRNPK, HNRNPL, HNRNPM, HNRNPR, HNRNPU, HOOK3, HPD, HPRT1, HPSE2, HRG, HSBP1, HSD17B10, HSDL1, HSDL2, HSPA9, HSPB1, HSPB2, HSPB6, HTRA1, HTRA2, HTT, HUWE1, HYDIN, HYI, HYOU1, HYPK, IAH1, ICAM1, ICAM2, ICAM3, IDE, IDH3A, IDH3B, IDH3G, IDI1, IDUA, IFI30, IFI44, IFIT1, IFIT3, IFIT5, IFT25, IFT27, IGBP1, IGF2, IGF2R, IGFBP3, IGFBP6, IGLL1, IGLL5, IGSF1, IGSF8, IKBKB, IL16, IL17D, IL36G, ILF2, ILF3, ILK, ILKAP, IMP3, IMPA1, INF2, IPO4, IPO5, IPO7, IPO8, IPO9, IRF3, IRF6, IRF9, IRGQ, ISG15, ISLR, ISOC1, ISOC2, IST1, ISYNA1, ITCH, ITIH1, ITIH2, ITIH3, ITIH4, ITIH5, ITPA, ITPK1, ITPR1, ITPR2, IVD, IWS1, JAM3, JCHAIN, JMJD7, KALRN, KANK2, KANK3, KCMF1, KCTD1, KDM1A, KDM3B, KDSR, KHSRP, KIAA1217, KIF1A, KIF2A, KIF5B, KIFAP3, KLC1, KLC4, KLK11, KLK14, KLK5, KLK7, KLKB1, KMO, KNG1, KPNB1, KPRP, KTN1, KYAT3, KYNU, LACRT, LACTB, LAD1, LAGE3, LALBA, LAMA2, LAMA3, LAMA4, LAMA5, LAMB1, LAMB2, LAMB3, LAMC1, LAMC2, LAMC3, LAMP1, LAMP2, LARP1, LARP4, LARP7, LAS1L, LASP1, LBP, LBR, LCMT1, LCN1, LCN2, LCP2, LDHA, LDHB, LDHD, LEMD2, LEMD3, LENG9, LETM1, LGMN, LHPP, LIMA1, LIMS1, LIN7C, LMAN1, LMAN2, LMCD1, LMF1, LMF2, LMNA, LMNB1, LMNB2, LMOD1, LONP2, LOXL1, LPA, LPP, LPXN, LRBA, LRCH4, LRP1, LRP1B, LRP2, LSAMP, LSM1, LSM2, LSM3, LSM4, LSM5, LSM8, LSP1, LSS, LTBP1, LTBP2, LTBP4, LTC4S, LUM, LXN, LY75, LYN, LYPD3, LYVE1, LZIC, MACF1, MAFF, MAGOHB, MAGT1, MAL2, MANBA, MANF, MAP1A, MAP1B, MAP1S, MAP2, MAP4, MAPKAP1, MAPT, MAT2B, MATN2, MATR3, MAVS, MBD1, MBD2, MBNL1, MBNL2, MBOAT7, MBP, MCAM, MCAT, MCCC1, MCCC2, MCM3, MCM7, MCTS1, MEAK7, MECP2, MECR, MED30, MED31, MEMO1, MESD, MEST, MFAP2, MFAP4, MFAP5, MFF, MFGE8, MGAT1, MGLL, MGMT, MGP, MGST1, MGST2, MGST3, MIA2, MICOS13, MIEN1, MIF, MLEC, MLF2, MMAA, MMAB, MMP14, MMP19, MMP2, MMP3, MMP9, MMRN1, MMRN2, MNDA, MNT, MOB1B, MOCS3, MOGS, MON2, MOV10, MPC2, MPI, MPZL1, MRC1, MRC2, MRE11, MRGBP, MRI1, MROH1, MRPL58, MRS2, MSH2, MSI2, MSL1, MSRA, MT-ATP6, MT-CO2, MT-CYB, MTA1, MTA2, MTAP, MTARC1, MTARC2, MTCH1, MTCH2, MTDH, MTHFS, MTMR2, MTOR, MTPN, MTREX, MTURN, MTX1, MTX2, MUC1, MUC2, MUC5B, MUC6, MUCL1, MVP, MX1, MX2, MXRA5, MXRA7, MXRA8, MYADM, MYCBP, MYD88, MYDGF, MYEF2, MYG1, MYH10, MYH11, MYH14, MYH9, MYL1, MYL6, MYL6B, MYL9, MYLK, MYO1B, MYO1C, MYO1D, MYO1E, MYO1F, MYO1G, MYO5B, MYO6, MYOC, MYOF, MYOM2, MZB1, MZT2B, NAA10, NAA15, NAAA, NAF1, NAGA, NAGK, NAMPT, NASP, NAT10, NBAS, NCALD, NCBP1, NCBP2, NCDN, NCEH1, NCF2, NCF4, NCK2, NCKAP1, NCLN, NCOA5, NCOR1, NDE1, NDRG1, NDRG2, NDRG3, NEDD4, NEDD8, NEFL, NEFM, NEGR1, NEK7, NEK9, NELFA, NEMF, NENF, NEURL1, NEXN, NFIA, NFIB, NFIC, NFIX, NFKB1, NFKB2, NFS1, NFXL1, NFYA, NFYB, NFYC, NGDN, NGLY1, NHP2, NID1, NID2, NIT1, NIT2, NLRX1, NME1, NME2, NMT1, NNMT, NOL3, NOL6, NOMO2, NONO, NOP10, NOP2, NOP56, NOP58, NOP9, NOVA2, NPC1, NPC2, NPL, NPLOC4, NPM1, NPM3, NPNT, NPTN, NQO1, NQO2, NRBP1, NRM, NRP1, NSDHL, NSF, NSUN2, NT5C, NT5C3A, NTM, NTMT1, NTPCR, NUBP1, NUBP2, NUBPL, NUCB1, NUCB2, NUCKS1, NUDC, NUDT16L1, NUDT21, NUDT3, NUDT4, NUDT5, NUDT9, NUMA1, NUP35, NUP37, NUP43, NUP54, NUP58, NUP62, NUP85, NUP88, NUP93, NUP98, NUTF2, NXF1, NXN, OAF, OAS1, OAS2, OAS3, OAT, ODR4, OGA, OGFR, OGT, OLA1, OLFM4, OPA1, OPLAH, OPTN, ORM1, OS9, OSBP, OSGEP, OSTC, OSTF1, OTUB1, OVCA2, OXR1, OXSM, OXSR1, P3H1, P3H3, P3H4, P4HA1, P4HA2, P4HB, PA2G4, PAAF1, PABPC1, PABPC4, PABPN1, PACS1, PADI2, PAFAH1B1, PAGR1, PAIP1, PAK2, PAK4, PALLD, PALM, PALM2AKAP2, PALMD, PAM16, PANK4, PARK7, PARP1, PARP4, PARVA, PARVB, PARVG, PATJ, PAWR, PAXX, PBDC1, PBX2, PCBP1, PCBP2, PCBP3, PCCA, PCCB, PCDH1, PCNA, PDCD4, PDCD5, PDCD6, PDE12, PDE6D, PDGFC, PDIA3, PDIA4, PDIA5, PDIA6, PDK1, PDK3, PDP1, PDPR, PDS5A, PDS5B, PDXK, PEA15, PEBP1, PECAM1, PECR, PEF1, PELO, PELP1, PEPC, PEPD, PERP, PEX5, PFDN1, PFDN2, PFDN4, PFDN5, PFDN6, PGAM1, PGAM5, PGK1, PGM1, PGM2, PGM3, PGM5, PGP, PGS1, PHB1, PHB2, PHC2, PHF5A, PHGDH, PHIP, PHKG2, PHPT1, PI15, PI16, PICK1, PIGK, PIGR, PIGS, PIGT, PIMREG, PIN1, PIN4, PIP, PIR, PKN1, PKN2, PKP1, PKP2, PKP3, PKP4, PLAT, PLCB3, PLCD1, PLCG1, PLCG2, PLD2, PLD3, PLEC, PLEK, PLIN1, PLIN2, PLIN3, PLIN4, PLOD1, PLOD3, PLP2, PLPP3, PLRG1, PLS1, PLTP, PLVAP, PML, PMM2, PMPCB, PMVK, PNMA1, PNMT, PNO1, PNPO, PNPT1, PODN, POF1B, POLDIP3, POLR1C, POLR2A, POLR2B, POLR2C, POLR2D, POLR2I, POLR2J, PON1, PON2, PON3, POP7, POTEE, POTEI, PPBP, PPCS, PPIA, PPIB, PPIC, PPID, PPIE, PPIF, PPIG, PPIH, PPIL1, PPIL3, PPIL4, PPM1A, PPM1B, PPM1F, PPM1G, PPM1L, PPME1, PPOX, PPP1CA, PPP1CB, PPP1R12A, PPP1R13L, PPP1R3A, PPP2R1A, PPP4C, PPP5C, PPT1, PQBP1, PRAF2, PRB3, PRDX1, PRDX2, PRDX3, PRDX4, PRDX5, PRDX6, PREB, PRELP, PREP, PREX1, PRG2, PRG4, PRKDC, PRKRA, PRMT1, PROC, PROCR, PROS1, PRPF19, PRPF31, PRPS1, PRPS2, PRR12, PRR4, PRRC1, PRRX1, PRSS3, PRSS8, PRTN3, PSIP1, PSMD1, PSMD2, PSMD3, PSMD4, PSMD5, PSMD6, PSMD7, PSMD8, PSMD9, PSME1, PSME2, PSME3, PSMF1, PSMG1, PSMG2, PSMG3, PSMG4, PSPC1, PTBP1, PTBP3, PTCD3, PTER, PTGDS, PTGES, PTGES2, PTGFRN, PTGIS, PTGR1, PTGR2, PTH, PTH2, PTK2, PTK7, PTMA, PTMS, PTN, PTPA, PTPRA, PTPRC, PTPRF, PTPRG, PTPRJ, PTPRK, PTPRM, PTX3, PUDP, PUF60, PUM1, PURA, PURB, PUS7, PWP1, PXDC1, PXDN, PYCR2, PYGB, PYGL, PYGM, PYM1, PZP, QDPR, QKI, QSOX1, QTRT2, RAB10, RAB12, RAB13, RAB14, RAB18, RAB1A, RAB1B, RAB21, RAB23, RAB24, RAB25, RAB29, RAB2A, RAB2B, RAB31, RAB32, RAB34, RAB35, RAB3A, RAB3B, RAB3D, RAB43, RAB4A, RAB4B, RAB5A, RAB5B, RAB5C, RAB6A, RAB6B, RAB6D, RAB7A, RAB8A, RAB8B, RAB9A, RABL3, RABL6, RAC1, RAC2, RACK1, RAD21, RAD50, RALA, RALB, RALY, RAN, RAP1A, RAP1B, RAP1GDS1, RAP2B, RAP2C, RASIP1, RBBP4, RBBP9, RBCK1, RBKS, RBM10, RBM12, RBM14, RBM17, RBM22, RBM25, RBM3, RBM39, RBM4, RBM42, RBM45, RBM47, RBM4B, RBM7, RBM8A, RBMS1, RBMX, RBP2, RBPMS, RBX1, RCC1, RCC2, RCN1, RCN2, RCN3, RDH11, RDH13, RDH14, RDH5, RECK, REEP5, REEP6, REG3A, RELCH, RENBP, REPS1, RER1, RFC1, RFC4, RFTN1, RGL2, RGN, RGS10, RGS11, RGS19, RHEB, RHOA, RHOC, RHOG, RHOT1, RIC8A, RIDA, RIGI, RING1, RMDN3, RNASE3, RNF14, RNPC3, RNPS1, RO60, ROCK1, ROCK2, RP2, RPE, RPF2, RPIA, RPL14, RPN1, RPN2, RPP30, RPTOR, RRAGB, RRAGC, RRAS, RRAS2, RRBP1, RRS1, RSU1, RTCA, RTCB, RTN4, RTRAF, RUFY1, RUSF1, RWDD4, S100A6, S100B, S100P, SAA1, SAA4, SACM1L, SAE1, SAFB, SAFB2, SAMM50, SAP18, SAR1A, SAR1B, SARM1, SARNP, SART3, SBDS, SBSN, SCAF8, SCFD1, SCFD2, SCGN, SCLY, SCN2A, SCO2, SCOC, SCP2, SCPEP1, SCRIB, SCRN1, SCRN2, SCRN3, SCYL1, SCYL2, SDC1, SDC4, SDHA, SDHB, SDR16C5, SDSL, SEC13, SEC63, SELENOF, SELENOH, SELENOI, SELENOM, SELENOP, SEMG1, SEMG2, SENP8, SEPHS2, SEPTIN1, SEPTIN4, SEPTIN5, SEPTIN6, SEPTIN7, SEPTIN8, SEPTIN9, SERPINA1, SERPINA10, SERPINA3, SERPINF1, SERPINF2, SET, SETD3, SETD7, SF3A1, SF3A2, SF3A3, SF3B1, SF3B2, SF3B3, SF3B4, SF3B5, SF3B6, SFPQ, SFRP1, SFRP2, SFRP4, SFXN1, SFXN2, SFXN3, SGCD, SGCG, SGPL1, SGTA, SHBG, SHC1, SHFL, SHPK, SIAE, SIK3, SIL1, SIN3A, SIPA1, SKIC2, SKIC3, SKIC8, SKP1, SLC25A10, SLC25A6, SLC26A3, SLC2A4, SLC44A2, SLC44A4, SLFN5, SLIRP, SLPI, SLTM, SMAD2, SMAP2, SMARCB1, SMC1A, SMC3, SMPD1, SMTN, SMU1, SMUG1, SMYD5, SND1, SNF8, SNRPA, SNRPD1, SNRPD2, SNRPD3, SNTB1, SNTB2, SNW1, SNX1, SNX12, SNX17, SNX18, SNX2, SNX27, SNX3, SNX4, SNX5, SNX6, SNX9, SON, SORBS3, SOX10, SP100, SPAG1, SPAG7, SPAG9, SPCS2, SPIN1, SPNS1, SPON1, SPP2, SPRY4, SPTA1, SPTBN1, SQOR, SREK1, SRP14, SRP19, SRP54, SRP68, SRP72, SRPRA, SRPRB, SRPX, SRPX2, SRR, SRRM1, SRRM2, SRRT, SRSF1, SRSF2, SRSF3, SRSF4, SRSF5, SRSF6, SRSF7, SRSF9, SSBP1, SSH3, SSRP1, SSU72, ST14, STAB1, STAC2, STAM, STAT1, STAT2, STAT3, STAT6, STAU1, STBD1, STC1, STC2, STIM1, STING1, STIP1, STK10, STK24, STK4, STMN1, STOM, STRAP, STRBP, STRN, STRN4, STT3A, STT3B, STUB1, STX10, STX12, STX16, STX3, STX4, STX5, STX6, STX7, STX8, SULT1A1, SULT1C3, SULT2B1, SUMF2, SUMO2, SUN1, SUN2, SUOX, SUPT5H, SUPV3L1, SURF1, SURF4, SUSD2, SVEP1, SVIL, SYAP1, SYF2, SYK, SYNC, SYNE1, SYNE2, SYNE3, SYNPO, SYPL1, SYTL1, SZRD1, SZT2, TAB1, TAF15, TAMM41, TAOK3, TAP1, TAP2, TAPBP, TBCA, TBCB, TBCC, TBCD, TBL1Y, TBL2, TBL3, TBXAS1, TCEA1, TCF25, TECR, TEN1, TES, TEX10, TFAM, TFCP2, TFG, TFRC, TGFB1, TGM1, TGM2, TGM3, TGM5, THBS2, THBS4, THEM6, THOC2, THOC3, THOC6, THOP1, THRB, THSD4, THY1, THYN1, TIA1, TIAL1, TIGAR, TIMM10, TIMM13, TIMM44, TIMM50, TIMM8B, TIMM9, TIMP1, TIMP3, TIPRL, TJP2, TJP3, TKFC, TKT, TLN1, TLN2, TMA16, TMBIM1, TMCO1, TMED1, TMED2, TMED3, TMED4, TMED5, TMED7, TMED9, TMLHE, TMOD1, TMOD2, TMOD3, TMX1, TMX2, TMX4, TNPO1, TNPO2, TNPO3, TNS2, TNS3, TNXB, TOM1, TOMM20, TOMM22, TOMM40, TOMM6, TOMM7, TOP1, TOP2B, TOR1A, TOR2A, TP53RK, TPBG, TPD52, TPD52L1, TPD52L2, TPM1, TPM3, TPM4, TPP1, TPP2, TPPP3, TPR, TPRG1, TPRG1L, TPT1, TRA2A, TRA2B, TRADD, TRAF4, TRAM1, TRAP1, TRAPPC14, TRIM21, TRIM28, TRIO, TRIOBP, TRIP10, TRIP12, TRIP4, TRIP6, TRNT1, TRPT1, TSFM, TSN, TSNAX, TSPO, TSTD1, TTC36, TTC38, TTC9C, TUFM, TWF1, TWF2, TXLNA, TXNIP, TXNL1, TXNRD1, TXNRD2, TYRP1, U2AF1, U2AF2, U2SURP, UACA, UAP1, UBA1, UBA3, UBA5, UBA6, UBA7, UBAC1, UBE2H, UBE2I, UBE2K, UBE2M, UBE2N, UBE2Z, UBE3C, UBE4A, UBFD1, UBL4A, UBR1, UBR4, UBTF, UBXN1, UBXN4, UBXN6, UCHL1, UCHL3, UCHL5, UFD1, UFL1, UFM1, UFSP2, UGDH, UMPS, UPF1, UPF2, UQCC3, UQCR11, UQCRB, UQCRC1, UQCRC2, UQCRH, UQCRQ, USO1, USP9X, UTS2, UXT, VAC14, VAMP2, VAMP3, VAMP5, VAMP7, VAPA, VAPB, VASN, VASP, VAT1, VBP1, VCAN, VCL, VDAC1, VDAC2, VDAC3, VMA21, VMAC, VPS11, VPS16, VPS18, VPS25, VPS28, VPS29, VPS35, VPS36, VPS45, VPS4A, VPS4B, VPS51, VPS52, VSIG4, VSX2, VTA1, VTCN1, VTI1B, VWA1, VWA8, VWF, WAS, WASF2, WASHC1, WASL, WBP11, WDFY1, WDR1, WDR11, WDR13, WDR18, WDR26, WDR37, WDR5, WDR77, WDR81, WDR82, WDR91, WFDC2, WFS1, WIPF1, WLS, WNT11, XDH, XPC, XPNPEP1, XPO1, XPO5, XPO7, XPOT, XRCC5, XRCC6, XRN2, XTBD1, XYLB, YAP1, YIF1B, YIPF6, YKT6, YLPM1, ZC3HC1, ZFR, ZG16B, ZMPSTE24, ZNF592, ZNRD2, ZPR1, ZW10, ZYX, ZZEF1
